Paper: PMC12046063
Source: Rummagene, which extracts columns of genes from supplementary tables. Genes are given as human symbols even where the study used another organism, and not in the table's order.

Column: bsr-44-bsr20240528.nxml-Table_4-Gene_s_encoding_the_principal_target_protein
Genes (24): ADCYAP1R1, AR, ATF2, CDC42, CENPK, EDNRA, F2R, FAS, HIF1A, IL6, ILK, JUNB, MYB, MYC, PPP3CC, PRKDC, PTK2, PTPN11, RANBP2, RELN, S1PR1, S1PR3, SDC2, STAT3
